Source: Rummagene, which extracts columns of genes from supplementary tables. Genes are given as human symbols even where the study used another organism, and not in the table's order.

Genes (6): ADAM8, NT5E, DPP4, BST1, CD38, ANPEP
Column: fimmu-12-742292.nxml--Enzyme
Caption: in different steps of cell adhesion, and thus are considered as moonlighting proteins ( **Table 1**)  Expression and properties of the membrane enzymes that participate in cell adhesion in leukocytesCD13CD26CD38CD73CD156CD157

Paper: PMC8650063
